Paper: PMC12523111 (part 2 of 3)
Gene lists read by software from the paper's tables and supplementary files (Rummagene). Names were converted to human gene symbols, whatever the organism studied; row order is not kept.

Column: 13567_2025_1629_MOESM3_ESM.xlsx-Sheet3-name
Genes (2460): AATF, ABCA13, ABCB10, ABCB11, ABCB9, ABCC11, ABCC6, ABCC8, ABCE1, ABHD12B, ABTB1, ACADS, ACADVL, ACBD4, ACD, ACE, ACER2, ACKR4, ACOT8, ACP4, ACP6, ACSF3, ACSL3, ACSL5, ACSS1, ACSS2, ACTN3, ACTRT3, ADA, ADAD2, ADAM11, ADAM15, ADAM28, ADAM33, ADAM8, ADAMTS10, ADAMTSL1, ADAMTSL4, ADAP2, ADAR, ADGRA1, ADGRA2, ADGRG1, ADGRG5, ADIRF, ADNP, ADORA1, ADORA2B, ADPRHL1, ADSS1, AEBP1, AGFG2, AGMAT, AGRP, AGXT, AHCTF1, AHDC1, AIPL1, AK1, AK6, AK8, AKAP17A, AKAP5, AKAP7, AKAP9, AKR1E2, ALAS2, ALDH3A1, ALDH3B1, ALDH3B2, ALDOC, ALK, ALKBH5, ALKBH7, ALMS1, ALS2CL, AMD1, AMDHD1, ANAPC10, ANAPC5, ANAPC7, ANGEL1, ANGPT1, ANGPTL1, ANKHD1, ANKRD12, ANKRD16, ANKRD17, ANKRD24, ANKRD34A, ANKRD35, ANKRD39, ANKRD63, ANKRD65, ANKRD9, ANO6, ANTKMT, ANTXR1, AOAH, AOC1, AP3M1, APC, APCDD1, APEH, APLF, APLP1, APOH, APOLD1, AQP3, AQP6, ARAP3, ARFGEF1, ARHGAP10, ARHGAP22, ARHGAP27, ARHGAP30, ARHGAP33, ARHGAP5, ARHGEF10L, ARHGEF19, ARHGEF25, ARHGEF37, ARHGEF39, ARHGEF9, ARID2, ARID4A, ARID4B, ARL4D, ARL9, ARMH1, ARPC1B, ARPC2, ARSA, ARSG, ART3, ARTN, AS3MT, ASAP3, ASB15, ASB9, ASCC3, ASH1L, ASIC1, ASIC2, ASMTL, ASPH, ASPNAT, ASS1, ATAD1, ATAD2, ATAD5, ATF7IP, ATF7IP2, ATG101, ATG16L2, ATG2A, ATG3, ATG4D, ATOSB, ATOX1, ATP10B, ATP2A2, ATP5F1D, ATP6V0A2, ATP6V1F, ATP8B3, ATPAF2, ATR, ATRX, ATXN2, ATXN7L1, AZIN2, B2M, B3GALT1, B4GALNT4, B9D1, B9D2, BAD, BAIAP2L2, BAIAP3, BARD1, BATF2, BAX, BCAR1, BCAS2, BCAS4, BCL2L12, BCL7C, BCLAF1, BDP1, BEND3, BEST4, BICRA, BLM, BLVRB, BMF, BMP15, BMPER, BMPR1A, BMPR1B, BMS1, BOD1L1, BOK, BOLA1, BORCS6, BPIFB6, BRCA1, BRCA2, BRD10, BRI3BP, BRIP1, BRIX1, BRSK1, BST2, BTBD19, BTBD2, BTBD7, C11orf58, C11orf68, C11orf97, C12orf57, C17orf113, C19orf12, C19orf38, C19orf47, C19orf67, C19orf84, C1QL4, C1orf122, C1orf185, C1orf21, C1orf210, C2, C2CD4D, C2orf72, C3, C5, C5AR1, C5AR2, C8orf33, C9orf85, CA11, CA5A, CA7, CAB39L, CACNA1G, CACNB1, CACNG2, CADM2, CADM4, CADPS2, CAMK1D, CAMK2B, CAMKK1, CAND1, CAPG, CAPN10, CAPN13, CAPN5, CAPN6, CAPN8, CAPZA1, CARD19, CARD6, CARD9, CARHSP1, CARS2, CASKIN1, CASP1, CASP8AP2, CASTOR1, CATIP, CATSPER1, CATSPERQ, CAVIN2, CAVIN3, CBFA2T3, CBLL1, CCAR1, CCDC120, CCDC14, CCDC17, CCDC174, CCDC18, CCDC186, CCDC25, CCDC33, CCDC34, CCDC47, CCDC59, CCDC69, CCDC73, CCDC82, CCDC91, CCHCR1, CCL17, CCL2, CCL20, CCM2L, CCN2, CCN5, CCNB1IP1, CCND3, CCNE2, CCNF, CCNJ, CCNK, CCNQ, CCPG1, CCR10, CCR4, CCS, CCT8, CD207, CD248, CD274, CD300C, CD37, CD47, CD68, CD82, CD86, CDC27, CDC34, CDC42BPG, CDC42EP1, CDC42EP2, CDC42EP4, CDC42EP5, CDC5L, CDC6, CDC73, CDCA7, CDH22, CDH4, CDHR2, CDIP1, CDK12, CDK15, CDK18, CDK5R2, CDKAL1, CDKL3, CDKN2D, CDO1, CDPF1, CDX1, CDX2, CEBPA, CEBPD, CEBPZ, CENPE, CENPF, CENPK, CENPS, CENPU, CEP135, CEP152, CEP290, CEP295, CEP350, CEP95, CERCAM, CERK, CES3, CFAP157, CFAP210, CFAP46, CFAP73, CFAP97, CFAP99, CHAC1, CHAF1B, CHCHD10, CHD1, CHD5, CHD7, CHDH, CHI3L2, CHL1, CHLSN, CHMP1A, CHORDC1, CHRD, CHST11, CIBAR2, CIDEA, CIMAP1B, CIMIP2B, CIMIP4, CIP2A, CIRBP, CISH, CITED2, CITED4, CLBA1, CLCF1, CLCN2, CLCN4, CLDN2, CLDN3, CLDN4, CLEC11A, CLINT1, CLIP1, CLMB, CLSPN, CLSTN3, CMPK2, CNBP, CNIH1, CNOT1, CNOT4, CNOT7, CNTLN, CNTROB, COA4, COBLL1, COL11A2, COL17A1, COL6A2, COL7A1, COL8A2, COMTD1, COPS2, COQ4, COQ8A, COQ8B, CORO2A, CORO6, CP, CPA1, CPA5, CPLANE2, CPSF3, CPZ, CRACR2B, CRADD, CRB2, CREB1, CREB3L1, CREB3L3, CREB3L4, CRELD1, CRISPLD2, CROCC2, CRY2, CRYBG1, CRYBG3, CRYL1, CRYM, CSDC2, CSE1L, CSF3R, CSPG5, CSRNP1, CST3, CTCF, CTDSPL2, CTF1, CTSS, CTTNBP2NL, CUL4B, CUL7, CWC22, CWC27, CWF19L2, CXCL10, CXCL11, CXCL2, CXCL8, CYB561D1, CYB5R3, CYCS, CYGB, CYP11A1, CYP1A1, CYP26B1, CYP4V2, CYRIA, CYS1, CYTH4, D2HGDH, DACT3, DAO, DBP, DBR1, DCBLD1, DCDC2, DCDC2B, DCHS1, DCLRE1A, DCLRE1C, DCTN3, DCUN1D1, DCXR, DDAH2, DDIAS, DDIT3, DDIT4, DDIT4L, DDO, DDT, DDX10, DDX18, DDX21, DDX23, DDX39B, DDX3X, DDX46, DDX5, DDX60, DEGS2, DELE1, DENND2B, DENND6B, DES, DEXI, DGAT2, DGKZ, DHRS11, DHX15, DHX36, DHX57, DHX58, DHX9, DIO2, DIP2A, DIPK1B, DIRAS3, DIS3, DKK3, DLD, DLG3, DLG4, DLX5, DMAC1, DMAP1, DMC1, DMRT1, DMRTB1, DMTN, DMWD, DNA2, DNAH7, DNAJA1, DNAJB13, DNAJB2, DNAJC13, DNAJC2, DNAJC21, DNAJC25, DNAJC30, DNAJC8, DNAL4, DNALI1, DNASE1L1, DNLZ, DNM1, DNTTIP2, DOCK11, DOCK4, DOK1, DOK2, DPH6, DPM1, DPP4, DPY19L1, DPY30, DPYSL3, DRAM1, DRAM2, DRC3, DRC8, DROSHA, DRP2, DSCAM, DSG3, DTL, DTX1, DTX3L, DTYMK, DUOX1, DUOX2, DUOXA1, DUS4L, DUSP15, DUSP22, DUSP23, DUSP4, DUSP9, DVL2, DYNC2I2, DYNLT4, DYRK1A, DYRK1B, DYSF, E2F8, EAPP, EBF4, EBI3, ECM2, EDEM2, EDN1, EDNRA, EEF1A2, EEF1AKMT1, EEF1AKMT3, EEF1D, EEIG1, EFCAB5, EFEMP2, EFNA1, EFNA4, EFNB1, EGFL7, EHBP1, EHD4, EIF2A, EIF2AK2, EIF3A, EIF3J, EIF4ENIF1, EIF5B, ELMO1, ELMO3, ELN, ELOA, ELOF1, EMC4, EMCN, EMILIN1, EML2, EML6, EMSY, ENG, ENKD1, ENOSF1, ENPP1, ENPP4, ENPP5, ENTREP1, ENY2, EPAS1, EPC1, EPC2, EPHA7, EPHB3, EPHX1, EPN3, EPOR, EPSTI1, ERAP1, ERAP2, ERBB2, ERCC6L, ERFE, ERG28, ERGIC2, ERICH6, ERLEC1, ERO1A, ESCO2, ESF1, ESRRA, ETF1, ETHE1, ETV4, ETV7, EVA1B, EVL, EXD3, EXO1, EXOC3L1, EXOC5, EXOC6B, EXOSC8, EXOSC9, EXTL1, EZH2, F2, F5, F7, FA2H, FADS3, FAF2, FAH, FAHD1, FAIM2, FAM110A, FAM111B, FAM114A1, FAM117A, FAM131C, FAM13B, FAM151B, FAM167A, FAM185A, FAM186B, FAM193B, FAM241B, FAM3A, FAM89A, FANCB, FANCC, FANCM, FAP, FAR2, FAT2, FAXC, FBLN2, FBN1, FBXL15, FBXL16, FBXO11, FBXO17, FBXO2, FBXO24, FBXO36, FBXO39, FBXO41, FBXO44, FBXO5, FBXW11, FBXW5, FCF1, FCGBP, FCGRT, FCHO1, FCHO2, FCHSD1, FCSK, FEM1C, FER1L5, FERRY3, FGB, FGFBP3, FGFR3, FGFR4, FGL2, FGR, FHL3, FIGNL2, FILIP1L, FKBP10, FKBP7, FKBP8, FLRT3, FLT1, FLYWCH2, FMC1, FMO4, FMR1, FN3K, FNDC4, FOS, FOXC1, FOXJ1, FOXN2, FOXO4, FOXS1, FREM2, FRMD3, FRMD7, FRS3, FSAF1, FSCN2, FSD1, FTL, FUOM, FURIN, FUS, FUT2, FUZ, FXYD1, FYB2, FYN, FYTTD1, FZD2, G6PC1, GAA, GABPA, GABPB1, GABRP, GAL3ST3, GALK1, GALNS, GALNT1, GALNT15, GAR1, GAREM2, GARIN1B, GARIN5A, GAS2L1, GAS2L2, GAS6, GASK1A, GATA2, GBP2, GCC2, GCFC2, GCK, GCKR, GDPD2, GDPD5, GEMIN8, GFAP, GFOD2, GGACT, GGNBP2, GGT5, GGT6, GHDC, GHSR, GINM1, GIPR, GJB1, GJC1, GLI1, GLOD5, GLT8D2, GLTPD2, GLYR1, GMFG, GNA12, GNAS, GNB2, GNG11, GNG4, GNG7, GNL3, GOLGA4, GOLGA7, GOLGB1, GOLIM4, GOT1L1, GP9, GPATCH11, GPC1, GPN3, GPR137, GPR155, GPR156, GPR157, GPR161, GPR162, GPR176, GPR20, GPR3, GPR33, GPR35, GPR68, GPRC5A, GPRC5C, GPSM3, GPX1, GRB7, GRHL3, GRIN2B, GRIP1, GRTP1, GSDMD, GSG1, GSPT1, GTPBP4, GTSE1, GUCA1A, GUCD1, GUCY2D, GVQW3, H2AC25, H2AJ, H3-3A, HAAO, HACD2, HAP1, HAPLN2, HAPLN3, HBS1L, HCFC1R1, HDAC11, HDAC2, HDAC5, HDAC7, HDHD3, HEATR1, HELLS, HELZ, HEMGN, HEMK1, HEPACAM, HERC5, HERC6, HERPUD2, HES4, HES6, HEXIM2, HHIP, HHIPL1, HHLA2, HIF1A, HIGD2A, HMCN2, HMGB1, HMGN5, HMOX2, HNF4G, HNRNPA2B1, HNRNPD, HNRNPDL, HNRNPH1, HNRNPH3, HNRNPM, HNRNPR, HNRNPU, HOGA1, HOMER1, HOMER2, HOMER3, HORMAD1, HOXA2, HOXB2, HOXB3, HOXB4, HOXB6, HOXB8, HOXC8, HOXD12, HOXD3, HOXD4, HOXD9, HPN, HPS1, HPSE, HR, HRAS, HS1BP3, HS3ST1, HS3ST6, HSBP1L1, HSD17B12, HSD17B8, HSD3B7, HSF4, HSP90AA1, HSP90AB1, HSPA14, HSPA4, HSPA9, HSPB7, HSPB8, HSPD1, HTR4, HTRA2, HYI, ICAM2, ID3, IDH2, IDO1, IER2, IER5, IFI44, IFI44L, IFI6, IFIH1, IFIT1, IFIT2, IFIT5, IFITM3, IFNAR1, IFNGR1, IFNLR1, IFRD1, IFT140, IFT74, IGDCC4, IGFBP2, IGFBP3, IGFBP4, IGFBP5, IGFBP6, IGSF8, IK, IKBKG, IL10RA, IL11, IL11RA, IL17D, IL17RC, IL1A, IL21R, IL33R, IL6, IL6ST, ILDR1, IMPA2, INAFM2, INAVA, ING2, INPP5E, INTS12, INTS13, IP6K3, IPO11, IPO4, IPO7, IQANK1, IQGAP1, IRAG2, IRAK1BP1, IRAK3, IRF2, IRF9, IRX1, ISG15, ISG20, ITGA11, ITGB4, ITGB8, ITM2C, ITPKC, ITSN1, ITSN2, IWS1, IZUMO2, JAK3, JMJD1C, JOSD2, KANK2, KANSL2, KAT6B, KAZALD1, KBTBD8, KCMF1, KCNAB3, KCNC2, KCND2, KCNH2, KCNIP2, KCNIP3, KCNJ1, KCNK17, KCNMB4, KCNN3, KCNQ1, KCNQ4, KCTD7, KDM6A, KHK, KIAA0513, KIAA1143, KIF15, KIF17, KIF19, KIF20B, KIF21A, KIF23, KIF3C, KIFC2, KLC4, KLF5, KLF7, KLF9, KLHDC8B, KLHDC9, KLHL13, KLHL17, KLHL22, KLHL26, KLHL31, KLHL36, KLHL38, KLHL41, KLHL6, KLK4, KMO, KMT5C, KNDC1, KPNA3, KPNA4, KPNB1, KPTN, KRABD2, KRR1, KRTCAP2, KTN1, KYAT1, LAD1, LAMB3, LAMTOR3, LARGE2, LARP4, LARP7, LAT, LATS1, LBH, LCN15, LCN8, LCP2, LDAF1, LDHC, LDHD, LEAP2, LEFTY2, LEO1, LFNG, LGALS1, LGALS3BP, LGALS8, LGI4, LHFPL4, LHPP, LHX6, LIN54, LIN7B, LKAAEAR1, LMBR1L, LMCD1, LMNB1, LMO2, LMTK3, LNX1, LOXL3, LPIN3, LRCH4, LRIF1, LRIG3, LRP2, LRPPRC, LRR1, LRRC10B, LRRC2, LRRC23, LRRC32, LRRC39, LRRC43, LRRC45, LRRC4B, LRRC56, LRRC71, LRRC74B, LRRC75A, LRRC75B, LRRC8A, LRRC8E, LRRCC1, LRRN4, LSM14B, LTB, LY75, LYAR, LYPD3, LYPD5, LYSMD1, MACROD1, MAFF, MAGEL2, MAGIX, MAK16, MALRD1, MAML2, MAN2C1, MANEA, MAP1LC3A, MAP2K3, MAP3K1, MAP3K10, MAP4K1, MAP7, MAPK11, MAPK12, MAPK15, MAPK8, MAPKAP1, MAPKBP1, MAPRE2, MASTL, MAT2A, MATN4, MAVS, MBD2, MBNL1, MBNL2, MBOAT1, MCCC2, MCIDAS, MCM10, MCM4, MCRIP1, MCTP1, MDH1B, MDM2, MED1, MED13, MEGF6, MEIS3, MELTF, MEOX1, METAP2, METRNL, METTL1, METTL25B, METTL27, MEX3A, MFAP1, MFGE8, MFRP, MGAM2, MGAT4D, MGST3, MIB2, MICAL1, MID1IP1, MIER2, MIIP, MIOX, MIS18BP1, MKKS, MKNK2, MKRN1, MLF2, MLKL, MLXIPL, MMGT1, MMP11, MMP20, MMP24, MMP28, MMP7, MMS22L, MN1, MNDA, MOB1A, MOB2, MOB4, MOCOS, MOG, MORC3, MORN1, MORN3, MPC1, MPG, MPHOSPH10, MPHOSPH6, MPHOSPH8, MPND, MPP2, MPST, MR1, MRC2, MRGPRF, MRPL12, MRPL16, MRPL2, MRPL57, MRPS12, MRPS22, MRPS28, MSH3, MSH6, MSI1, MST1R, MT-ATP6, MT-ATP8, MT-CO1, MT-CO2, MT-CO3, MT-CYB, MT-ND1, MT-ND2, MT-ND3, MT-ND4, MT-ND4L, MT-ND5, MT-ND6, MT1A, MTAP, MTBP, MTCL1, MTF1, MTG2, MTHFR, MTLN, MTSS1, MTTP, MUS81, MVB12A, MX1, MX2, MXD1, MXD3, MXD4, MXRA8, MYB, MYBL1, MYBPC2, MYBPHL, MYCBP2, MYCBPAP, MYDGF, MYEF2, MYH3, MYL4, MYNN, MYO15A, MYO1G, MYO7A, MYOZ1, N4BP1, NAA15, NAB2, NAE1, NAF1, NAGA, NAGS, NAMPT, NANP, NANS, NAPSA, NARS1, NASP, NAT8, NAT9, NATD1, NBDY, NBEA, NBL1, NBN, NCAPG, NCF4, NCK1, NCKAP5L, NCOA1, NCOA6, NDC1, NDC80, NDOR1, NDRG2, NDRG4, NDST3, NDUFA8, NDUFS7, NDUFS8, NECAB3, NECTIN4, NEIL1, NEIL2, NEIL3, NEK6, NELFB, NELFE, NEMF, NEMP1, NEURL1B, NEURL2, NEXMIF, NFAT5, NFATC4, NFE2, NFIB, NFIX, NFKBIA, NFKBIL1, NHERF4, NHSL3, NIBAN2, NIN, NIP7, NIPBL, NIT1, NKG7, NKRF, NKX3-1, NLRC5, NLRP6, NLRX1, NMB, NMD3, NME9, NMI, NMRAL1, NOC3L, NOL3, NOL7, NOL8, NOLC1, NOP14, NOP53, NOP58, NOPCHAP1, NOS3, NOSIP, NOTCH3, NOTCH4, NPAS1, NPAT, NPDC1, NPM1, NQO1, NQO2, NR1H2, NR4A1, NRIP1, NSMCE1, NSMCE2, NSRP1, NT5DC4, NT5M, NTN5, NUB1, NUCLEOLIN, NUDCD1, NUDT14, NUDT16, NUDT18, NUDT22, NUDT8, NUFIP1, NUFIP2, NUMBL, NUP155, NUP160, NVL, NXF1, NXPH3, NYAP1, NYNRIN, OAS2, OASL, OBI1, OCIAD1, ODAD1, ODF2L, ODR4, OLA1, OLR1, OPLAH, OPN4, OPRD1, ORAI2, ORC2, ORC3, OSBPL3, OSBPL5, OSBPL6, OSBPL7, OSGIN1, OSM, OSMR, OTUD1, OVCH1, OXLD1, P2RX1, P2RX6, P2RY1, P2RY6, P3H3, P4HA1, P4HB, PABPC1, PACSIN1, PACSIN3, PADI1, PAF1, PAFAH2, PAIP1, PAK1IP1, PAK4, PALD1, PALM, PALM2AKAP2, PALMD, PANK1, PANX1, PARP11, PARP12, PARP14, PARP9, PARPBP, PAX6, PAX9, PBDC1, PBX3, PBXIP1, PCDH1, PCDHB5, PCDHGB6, PCK1, PCK2, PCLAF, PCM1, PCNA, PDCD10, PDCD1LG2, PDCD6IP, PDCL2, PDE1B, PDE6H, PDGFRB, PDLIM4, PDS5A, PDSS1, PDXK, PDXP, PEAK3, PEF1, PEG10, PELO, PER1, PEX10, PEX11G, PFKFB3, PFKFB4, PFN1, PGAP2, PGAP3, PGBD2, PGCKA1, PGF, PGGHG, PGLYRP4, PGP, PHACTR4, PHAX, PHC2, PHETA1, PHF1, PHF11, PHF12, PHF14, PHF21A, PHF3, PHGDH, PHIP, PHLDA2, PHLDB3, PHYHIPL, PI15, PIANP, PIAS1, PIAS2, PIBF1, PICALM, PIF1, PIGR, PIGU, PIGY, PIK3AP1, PIK3R1, PIM1, PIM3, PIMREG, PIN1, PIN4, PINK1, PIP4P1, PIP5KL1, PITPNM1, PJA2, PKDCC, PKN3, PKNOX2, PLA2G3, PLA2G4B, PLA2G6, PLAA, PLAC1, PLAC8, PLAC9, PLAU, PLB1, PLCD1, PLCD3, PLEKHG5, PLEKHG6, PLEKHH3, PLET1, PLIN1, PLK2, PLP2, PLPPR2, PMAIP1, PMEL, PML, PMVK, PNCK, PNISR, PNN, PNPLA1, PNPLA6, PNPT1, PODNL1, POFUT2, POGLUT1, POGZ, POLA1, POLD3, POLE2, POLM, POLR1A, POLR1G, POLR2F, POLR2K, POLR3G, POU3F2, POU3F3, PPAN, PPID, PPIG, PPIL4, PPM1D, PPM1G, PPM1J, PPM1K, PPP1R14B, PPP1R1A, PPP1R35, PPP2R2B, PPP2R5B, PPP4R3A, PPP4R4, PPP6C, PPP6R3, PPT1, PRAME, PRDX5, PRELID1, PRICKLE2, PRKCZ, PRKD2, PRKN, PROC, PROCR, PROKR2, PROP1, PROX2, PRPF3, PRPF40A, PRPH, PRR15L, PRR16, PRR5, PRRC2C, PRRG1, PRSS16, PRSS22, PRSS54, PRSS56, PRXL2B, PSCA, PSD, PSD2, PSIP1, PSMA4, PSMA6, PSMB10, PSMD11, PSME3, PSME4, PSMF1, PSTPIP1, PTGDR2, PTGER3, PTGIR, PTGR3, PTOV1, PTP4A2, PTPA, PTPN12, PTPN18, PTPN7, PTPRN, PTRH1, PUM2, PUM3, PUS3, PUS7, PUS7L, PWWP2B, PXDC1, PXDN, PXK, PYCR1, PYGO1, QDPR, QSER1, QSOX1, QTGAL, QTRT2, R3HDM4, RAB11FIP5, RAB15, RAB20, RAB33A, RAB37, RAB3B, RAB3IL1, RAB44, RABAC1, RADIL, RAMP1, RAMP3, RANBP17, RANBP9, RANGRF, RAP1B, RAP1GAP, RAPGEF3, RAPGEFL1, RARA, RARB, RARG, RARS2, RASA1, RASAL1, RASGEF1A, RASGRF1, RASL11A, RASSF8, RASSF9, RBAK, RBBP6, RBFOX1, RBL1, RBM41, RBM6, RBP4, RBPJ, RC3H1, RC3H2, RCAN1, RDH12, REC8, RECQL5, REEP2, REEP4, REEP6, REL, RENBP, RESF1, REV3L, REXO2, RFX7, RGL2, RGN, RGS14, RGS2, RGS4, RGSL1, RHOA, RHOBTB2, RHOC, RIF1, RIGI, RIMBP2, RIMS3, RIOK1, RLF, RMI1, RNASEH2C, RNASEL, RND2, RNF122, RNF123, RNF157, RNF2, RNF20, RNF213, RNF215, RNF227, RNF24, RNF38, RNF39, RNF5, RNH1, RNMT, RNPC3, RNPEPL1, ROBO4, ROCK2, ROGDI, ROM1, RORC, ROS1, RPF1, RPF2, RPGRIP1L, RPH3AL, RPL10, RPL11, RPL13, RPL37A, RPL7L1, RPLP0, RPLP2, RPP25L, RPP30, RPS6KA2, RPS6KA4, RPS6KB1, RPS6KB2, RPUSD3, RRAD, RRAGC, RRS1, RSAD1, RSAD2, RSBN1L, RSL1D1, RSPH6A, RSRC1, RTKN, RTKN2, RTN1, RUFY1, RXRA, RXRB, RYBP, RYK, S100A1, S100A11, S100A13, S100A14, S100A2, S100A3, S100A4, S100A6, SACK1A, SACK1C, SACK1G, SAFB2, SALL2, SAMD11, SAMD4A, SAMD9, SAPCD2, SARDH, SASS6, SAT2, SAXO4, SBDS, SBK2, SBK3, SBSN, SC5D, SCAF11, SCAND1, SCARF1, SCLY, SCMH1, SCML4, SCN1B, SCNN1A, SCRN2, SCUBE1, SCX, SDC1, SDCBP2, SDF2L1, SDSL, SEC11C, SEC63, SELENBP1, SELENOM, SEMA3B, SEMA3D, SEMA4A, SEMA4B, SEMA4C, SEMA4G, SEMA6B, SEMA6C, SENP7, SERBP1, SERINC2, SERPIND1, SERPINH1, SETD2, SETX, SEZ6L2, SFMBT1, SFPQ, SFT2D3, SFXN5, SGCA, SGK2, SGO1, SGO2, SGSH, SGSM1, SH2D3A, SH2D3C, SH2D4B, SH2D6, SH2D7, SH3BGR, SH3PXD2A, SH3RF1, SHANK2, SHANK3, SHISA4, SHKBP1, SHTN1, SIGIRR, SIL1, SIN3A, SIPA1, SIRT5, SIX5, SKA2, SKP2, SLC12A2, SLC12A8, SLC16A12, SLC16A14, SLC16A2, SLC16A5, SLC16A6, SLC17A1, SLC18A2, SLC1A6, SLC1A7, SLC25A46, SLC26A11, SLC27A1, SLC27A4, SLC28A2, SLC2A4, SLC30A1, SLC31A1, SLC35B3, SLC35E4, SLC35F1, SLC35G1, SLC36A4, SLC38A2, SLC38A3, SLC39A13, SLC39A4, SLC39A6, SLC39A8, SLC41A3, SLC43A3, SLC44A3, SLC47A2, SLC48A1, SLC49A3, SLC4A3, SLC51A, SLC52A3, SLC5A2, SLC5A3, SLC66A1, SLC66A2, SLC67A1, SLC68A1, SLC6A4, SLC7A4, SLITRK3, SLTM, SLU7, SLX9, SMAD4, SMAD7, SMARCA5, SMARCAD1, SMARCC1, SMARCD3, SMARCE1, SMC1B, SMC2, SMC3, SMC4, SMC6, SMCHD1, SMG7, SMIM12, SMIM26, SMIM3, SMIM5, SMOX, SMPDL3B, SMTN, SMTNL2, SMUG1, SMYD2, SNCG, SNRPD1, SNRPD2, SNRPD3, SNTB1, SNX17, SNX27, SNX32, SNX33, SNX8, SOAT2, SOCS3, SORBS3, SORCS2, SOX12, SP110, SP6, SP9, SPAAR, SPACA9, SPAG4, SPATA18, SPATA20, SPATS2L, SPC24, SPC25, SPDL1, SPI1, SPINDOC, SPINT2, SPIRE2, SPMIP6, SPNS3, SPOCK2, SPRED3, SPSB1, SPSB3, SPTBN2, SQSTM1, SRCIN1, SRFBP1, SRPK1, SRPK2, SRRM1, SRSF11, SRSF12, SRSF2, SRSF3, SRSF4, SRSF6, SRXN1, SS18, SSB, SSC4D, SSR3, SSUH2, ST6GALNAC4, ST7, ST8SIA5, STAB1, STAC2, STAG1, STAG2, STARD10, STARD4, STARD5, STAT1, STAT2, STEAP4, STIL, STK11IP, STK38, STOX1, STRN, STRN3, STX1B, SUCO, SULT2B1, SUMO1, SUMO3, SUN2, SUPT16H, SUPT6H, SUPT7L, SUZ12, SWSAP1, SYF2, SYNCRIP, SYNGR1, SYNGR3, SYNGR4, SYP, SYT16, SYT2, SYTL1, SYTL3, TAB2, TAB3, TACSTD2, TAF15, TAF2, TAF9, TAGLN3, TAMALIN, TANGO2, TAPBP, TAS1R1, TAX1BP1, TBC1D10C, TBC1D15, TBC1D2, TBC1D22A, TBC1D31, TBKBP1, TBPL1, TBR1, TBX1, TBX6, TCEA2, TCERG1, TCF12, TCF4, TCHHL1, TCHP, TDRD3, TDRD7, TEAD2, TECPR2, TEF, TEKT1, TEKT3, TENT5A, TENT5B, TERB1, TERF1, TEX10, TEX22, TFEB, TFPI, TFRC, TG, TGFB3, TGIF2-RAB5IF, TGM2, THAP3, THAP5, THAP7, THEM6, THOC1, THOC2, THUMPD1, TICRR, TINAGL1, TIPIN, TKFC, TLE5, TLK2, TLL2, TLR10, TLR3, TLR6, TM2D3, TM4SF18, TM7SF2, TMC5, TMC8, TMCO1, TMED3, TMED5, TMEM101, TMEM11, TMEM121, TMEM123, TMEM125, TMEM131, TMEM134, TMEM141, TMEM150B, TMEM158, TMEM160, TMEM171, TMEM177, TMEM190, TMEM205, TMEM209, TMEM236, TMEM238, TMEM254, TMEM258, TMEM263, TMEM269, TMEM270, TMEM278, TMEM35A, TMEM38A, TMEM40, TMEM52, TMEM53, TMEM59L, TMEM72, TMEM74, TMEM86A, TMEM8B, TMEM92, TMIE, TMOD2, TMPO, TMPRSS9, TMTC3, TMUB1, TNFAIP2, TNFAIP3, TNFSF10, TNFSF12, TNFSF13B, TNFSF14, TNFSF15, TNK1, TNNC1, TNNI1, TOGARAM2, TOLLIP, TOM1L2, TOMM34, TOP1, TOP2A, TOP2B, TOPBP1, TOPORS, TOR1AIP1, TOR4A, TP53I13, TP53INP2, TP63, TPCN2, TPGS1, TPM1, TPM3, TPPP, TPR, TRA2A, TRA2B, TRABD, TRAF5, TRAPPC14, TRAPPC4, TRAPPC6A, TRHDE, TRHR, TRIB3, TRIM11, TRIM21, TRIM24, TRIM25, TRIM26, TRIM3, TRIM46, TRIM47, TRIM5, TRIM55, TRIM63, TRIM7, TRIP11, TRMT6, TRNP1, TROAP, TRPM1, TRPM4, TRPV2, TSC22D3, TSC22D4, TSEN34, TSKU, TSLIG3C, TSPAN1, TSPAN10, TSPAN15, TSPAN17, TSPAN4, TSPAN6, TSPAN9, TSPO, TSPOAP1, TSR1, TTC23L, TTC27, TTC38, TTF2, TTK, TTLL6, TUBA1C, TUBB2B, TUBG2, TUBGCP4, TUBGCP6, TWF2, TWIST1, TXLNG, TXNDC16, TXNL1, TYRO3, TYSND1, U2SURP, UBAC1, UBALD2, UBAP2, UBAP2L, UBASH3B, UBE2B, UBE2C, UBE2D3, UBE2L6, UBE2S, UBE2V2, UBL3, UBL7, UBTD1, UCHL3, UCN3, UCP2, UGCG, UNC13D, UNC45A, UNC45B, UNC5CL, UPF3A, UPF3B, UQCC3, URI1, USH1G, USHBP1, USP1, USP13, USP15, USP16, USP18, USP25, USP35, USP8, UTP15, UTP20, UTP3, UTP4, UXS1, VANGL2, VARS2, VASN, VASP, VAT1, VAX2, VCAM1, VCPIP1, VEGFB, VEZF1, VGF, VILL, VNN2, VPS26A, VPS29, VPS37D, VWA1, VWA2, VWA7, WAC, WAS, WDHD1, WDR13, WDR24, WDR27, WDR36, WDR43, WDR49, WDR54, WDR75, WDR76, WFIKKN2, WHAMM, WNT10B, WNT6, WNT7A, WNT7B, WNT8A, WNT9A, WSCD1, WTIP, XKR9, XPO6, XPO7, XRN2, YBEY, YES1, YIF1B, YIPF2, YLPM1, YPEL3, YPEL4, YTHDF3, ZAP70, ZAR1L, ZBP1, ZBTB18, ZBTB21, ZBTB24, ZBTB4, ZBTB7B, ZBTB8A, ZC3H12B, ZC3H12D, ZC3H13, ZC3H14, ZC3H3, ZC3H8, ZC3HAV1, ZCCHC2, ZCCHC24, ZDHHC6, ZDHHC8, ZEB2, ZFAND2A, ZFP57, ZFR, ZFYVE27, ZGRF1, ZIC5, ZMYND12, ZNF106, ZNF112, ZNF146, ZNF148, ZNF184, ZNF189, ZNF197, ZNF207, ZNF213, ZNF234, ZNF26, ZNF260, ZNF280A, ZNF280C, ZNF292, ZNF354A, ZNF366, ZNF385A, ZNF398, ZNF428, ZNF444, ZNF454, ZNF467, ZNF473, ZNF483, ZNF501, ZNF510, ZNF524, ZNF541, ZNF558, ZNF570, ZNF579, ZNF638, ZNF644, ZNF649, ZNF672, ZNF683, ZNF684, ZNF703, ZNF713, ZNF784, ZNF787, ZNF791, ZNF800, ZNFX1, ZNHIT6, ZNRF1, ZSCAN12, ZSWIM4

Column: 13567_2025_1629_MOESM5_ESM.xlsx-Sheet1-Gene
Genes (867): AAR2, AARS1, AARSD1, AASDHPPT, ABCD3, ABCF3, ABHD17A, ACACA, ACAT2, ACLY, ACO1, ACOT7, ACOX3, ACTN1, ACTN2, ACTN4, ADAM9, ADAR, ADCK5, ADK, ADSL, AGPAT5, AHCY, AHSA1, AKR1A1, AKR1B1, ALAD, ALB, ALDH1A1, ALDH1L1, ALDH9A1, ALDOA, ALDOC, AMDHD2, ANKMY2, ANKRD28, ANXA1, ANXA5, ANXA7, ANXA8, AP2A2, AP3M1, AP3S2, APEH, APEX1, APH1A, APIP, APOOL, APRT, ARAF, ARCN1, ARF4, ARFGAP3, ARFIP1, ARHGAP1, ARHGAP18, ARHGDIA, ARHGDIB, ARL3, ARPC5, ARPC5L, ASCC1, ASPSCR1, ATE1, ATG9A, ATIC, ATL2, ATP6V0D1, B3GNT3, BAG6, BCAR3, BCS1L, BIRC6, BMI1, BPNT1, BTAF1, BTF3, BTF3L4, BUD31, BZW2, C11orf98, C4A, CACYBP, CAP1, CAPG, CARD10, CARS1, CASKIN2, CASP10, CASP3, CASP6, CASP8, CCDC25, CCDC43, CCDC51, CCDC93, CCNC, CCT2, CCT3, CCT4, CCT5, CCT6A, CCT7, CCT8, CD9, CDC42, CDC45, CDK1, CDK5RAP3, CDV3, CEBPZOS, CEPT1, CERCAM, CERS4, CHD1L, CHMP4B, CHMP5, CIC, CISD1, CKB, CLCN5, CLEC16A, CLIC1, CLPTM1L, CLUH, CMTM6, CMTR1, CNN3, CNOT11, CNOT6L, COBLL1, COIL, COL4A2, COL5A1, COLGALT1, COMMD2, COMMD5, COPA, COPB1, COPB2, COPG1, COPG2, COPS2, COPS5, COPS6, COPZ1, COQ6, COX18, CPQ, CPT2, CRK, CRYAB, CRYZL1, CSDE1, CTBP1, CTH, CTSC, CTSF, CWF19L1, CYRIB, DCAF7, DCAKD, DCDC2, DCPH1, DCPS, DCTN4, DCXR, DDX39B, DDX49, DDX51, DENR, DHDH, DHRS1, DHRS7, DHX36, DHX37, DIDO1, DLG5, DNAJB1, DNAJC2, DNAJC7, DNM2, DPCD, DPP9, DSE, DUT, DYNC1I2, DYNC2H1, DYSF, DZIP1L, ECHDC1, EDC3, EDF1, EEF1A1, EEF1D, EEF1G, EEF2, EHD1, EHD3, EHD4, EHMT2, EIF2A, EIF2B2, EIF2B5, EIF3I, EIF3K, EIF4A1, EIF4E, EIF4G1, EIF4G2, ELOB, ELOVL1, ELP1, EML1, EML4, ENDOD1, ENO1, ENOPH1, ENPP6, EPS8, EPS8L2, ERCC4, ESYT1, EVL, EXOC4, EXOC5, EXOC8, EZR, F2, FAABTP, FABP3, FADS2, FAF1, FAM120C, FAM162A, FAR1, FARSA, FASN, FBXO3, FBXO44, FDPS, FKBP4, FKBP5, FKRP, FNDC3A, FRMD6, FSCN1, G6PD, GALM, GALNT1, GALNT16, GALNT2, GAPDH, GAPVD1, GARS1, GART, GBE1, GCLM, GDI1, GDI2, GET4, GFPT1, GFUS, GGCT, GIPC2, GLRX3, GLT8D1, GMPR2, GNL1, GNPAT, GOLPH3, GOSR2, GOT1, GPI, GPN1, GPR108, GPRC5A, GPS1, GRSF1, GSDMD, GSPT1, GSS, GSTA1, GSTA4, GSTO1, GTF2A2, GTF3C1, GTPBP10, GTPBP4, GYG1, H2AC21, H2AX, HABP4, HACD3, HACL1, HADHA, HADHB, HBE1, HBS1L, HDGF, HEATR6, HELLS, HEXIM2, HK2, HM13, HMGB1, HMGB2, HMGB3, HMGN1, HNRNPA0, HNRNPM, HPRT1, HS2ST1, HSD17B12, HSD17B8, HSP90AB1, HSPA12A, HSPA14, HSPA1B, HSPA4, HSPA8, HSPB1, HSPBP1, HSPH1, HTRA2, HTT, HUWE1, IARS2, IBTK, IDE, IDH1, IFI35, IFT56, IFT88, IKBKB, IL1RAP, ILK, ILKAP, IMP4, INCENP, ING5, INPPL1, INTS11, INTS13, IPO11, IPO4, IPO5, IQGAP2, ISOC1, IST1, ITGA10, ITM2B, KDELR2, KDM4B, KDSR, KIAA2013, KIF5B, KIF5C, KIFBP, KIFC1, KIN, KLC1, KPNA4, KPNB1, KRT78, KRTCAP2, LAD1, LAMC1, LANCL1, LCLAT1, LCP1, LDHA, LDHB, LENG8, LGALS3, LGALS3BP, LLGL2, LMAN1, LNPK, LRBA, LRCH3, LRRC47, LRRC57, LTA4H, MAD1L1, MAGI3, MAN2C1, MAP1A, MAP2, MAP2K1, MAP2K2, MAP4K5, MAP7D1, MAPK1, MAPK14, MAPK3, MAPK9, MAPRE3, MARS2, MAT2B, MBOAT7, MCCC1, MCM2, MCM4, MCM5, MCM6, MCM7, MCMBP, MCUB, MCUR1, MDH1, MEMO1, MEN1, MEPCE, METTL1, METTL3, MGAT1, MGST2, MGST3, MINK1, MLKL, MOB1B, MPDU1, MPDZ, MRPL15, MRPL16, MRPL32, MRPL9, MRPS17, MRPS33, MSN, MTAP, MTHFD1, MTIF2, MTMR14, MTMR9, MTO1, MVP, MX1, MYADM, MYO1G, NAA25, NAA40, NAA50, NACA, NACAD, NAF1, NAGK, NAMPT, NARS1, NCAPG, NCBP2, NCKAP1, NEK9, NEXN, NFKB1, NFYC, NIT2, NLE1, NMD3, NME1, NME2, NME6, NME7, NOC3L, NOM1, NOP53, NOP58, NPEPPS, NRBP1, NRDC, NSA2, NT5C2, NT5C3A, NUCKS1, NUDC, NUDCD1, NUDT2, NUDT3, NUDT4, NUDT5, NUFIP2, NUP214, NUP58, NXF1, OARD1, OAS2, OCRL, ODR4, OGFOD3, OGFR, OLA1, ORC2, ORC4, OSBP, OSCP1, OTUB1, OXA1L, OXSR1, PA2G4, PAAF1, PACS1, PAICS, PAIP1, PAK2, PALLD, PAPOLA, PAPSS1, PAPSS2, PARG, PARK7, PARP8, PCBP1, PCBP2, PCCB, PCMTD1, PCYT1A, PDCD11, PDCD4, PDP1, PDS5B, PDXDC1, PEDS1, PELO, PEPD, PEX11A, PFKP, PFN1, PFN2, PGAM1, PGD, PGK1, PGLS, PGM1, PGM2, PGM3, PHAX, PHF23, PHGDH, PHLDB1, PIK3AP1, PIK3CB, PITPNA, PITPNB, PITPNM1, PKM, PKN1, PKP4, PLCB1, PLCB3, PLCD1, PLCH1, PLEKHH2, PLG, PNKP, PNPLA2, PNPLA8, PNPT1, POGLUT1, POLA2, POLB, POLR1B, POLR3C, POLR3E, PPA1, PPAN, PPID, PPIH, PPME1, PPP1R10, PPP1R7, PPP1R8, PPP2CB, PPP2R1A, PPP2R2A, PPP4C, PPP5C, PRDX1, PRDX2, PRDX6, PRIM2, PRKAG1, PRORP, PRPS2, PRPSAP1, PRPSAP2, PSAT1, PSMA1, PSMA2, PSMA3, PSMA5, PSMA7, PSMB10, PSMB3, PSMB6, PSMB7, PSMC1, PSMC2, PSMC3, PSMC4, PSMC6, PSMD11, PSMD14, PSMD2, PSMD5, PSMD6, PSMD7, PSMD8, PSME3, PSPH, PTDSS2, PTGES3, PTGR1, PTOV1, PTPA, PTPN1, PTPRF, PUDP, PUF60, PUM1, PYGL, QDPR, QPCTL, QRICH1, QTRT2, RAB28, RAB5IF, RAB9A, RABAC1, RABGGTA, RAI14, RALGAPB, RAN, RASAL2, RBBP9, RBM19, RBM4B, REEP3, REXO5, RFC2, RFT1, RHEB, RINT1, RIOK2, RMDN1, RMND1, RNGTT, RNH1, RO60, ROBO1, ROGDI, RORA, RPA3, RPIA, RPL37A, RPL7L1, RPN2, RPS19, RPS6KB1, RPSA, RPUSD4, RRAD, RRP1B, RTCA, RTCB, RTN3, RUFY1, SAAL1, SAMM50, SAR1B, SARS1, SBDS, SCAMP1, SCD, SCYL2, SDF2L1, SDSL, SEC16A, SEC22B, SEC23A, SEC23B, SEC23IP, SEC24B, SEC24C, SEL1L, SENP3, SEPTIN10, SEPTIN11, SEPTIN2, SEPTIN5, SEPTIN7, SEPTIN9, SERPINB1, SF3A1, SGPP1, SH3PXD2A, SHC1, SKIC8, SLC11A2, SLC25A13, SLC25A16, SLC25A17, SLC25A19, SLC25A20, SLC25A32, SLC25A5, SLC25A53, SLC30A1, SLC30A7, SLC35B2, SLC39A14, SLC44A2, SLK, SMAD3, SMAP2, SMC5, SMIM7, SMNDC1, SMS, SNX11, SNX24, SNX27, SNX3, SNX6, SNX9, SORD, SP110, SPAG1, SQLE, SRSF10, SSBP2, SSR3, SSR4, ST14, STARD13, STARD7, STAT3, STAT6, STK24, STOM, STRAP, SUGP2, SUGT1, SUN1, SURF4, TALDO1, TBC1D10A, TBC1D13, TBCE, TCEA1, TCP1, TDP1, TEAD1, TERB1, TEX10, THOP1, THYN1, TIMELESS, TIMM21, TKT, TLN1, TM9SF2, TM9SF4, TMEM165, TMEM176B, TMEM177, TMEM192, TMEM201, TMEM205, TMEM214, TMEM223, TMEM259, TMEM70, TMT1A, TMTC3, TMUB2, TMX2, TOLLIP, TOP2A, TOP2B, TPCN2, TPD52L2, TPM1, TRAP1, TRAPPC4, TRAPPC6B, TRIM25, TRIM28, TRMT1, TRMT5, TRMT61B, TSEN54, TSLIG3A, TSLIG3B, TSN, TSPAN6, TTLL12, TUBA1A, TUBB, TUBB4A, TUBB4B, TUBG1, TUBGCP2, TUT4, TWF2, TXNDC17, UAP1, UBA1, UBA3, UBE2D2, UBE2I, UBE2K, UBE2N, UBE3C, UBE4B, UBLCP1, UCHL5, UCK2, UEVLD, UFC1, UGDH, UPF2, USP14, USP40, USP5, USP9X, UTP15, UTP20, UTP4, VCL, VCP, VDAC3, VMP1, VPS13C, VPS13D, VPS26A, VPS26C, VPS29, VPS33B, VPS35, VPS45, VPS4B, VPS53, VSIG4, VTA1, VTI1B, WASHC1, WASHC4, WDR1, WDR37, WDR7, WDR82, XPNPEP1, XPO1, XPO5, XYLB, YIPF1, YTHDF3, YWHAB, YWHAG, YWHAH, YWHAQ, YWHAZ, ZC3H14, ZC3HC1, ZNF622, ZNF768

Column: 13567_2025_1629_MOESM5_ESM.xlsx-Sheet2-Gene
Genes (475): AADAC, AARSD1, AASDHPPT, ABCD3, ACAD10, ACAD11, ACAT2, ACOT6, ACOT8, ACSM3, ACSS3, ACTN1, ACTN4, ADAR, ADGRE5, ADK, AGPAT1, AGPAT3, AHCYL1, AIFM2, ALB, ALDH1L1, ALDOC, ANAPC10, ANKMY2, ANKRD28, ANXA1, AP1S3, APOB, APOBEC3B, APRT, ARAF, ARCN1, ARF4, ARFGAP3, ARFIP1, ARHGAP18, ARHGDIA, ARPC5L, ASCC1, ASPSCR1, ATG4B, ATG9A, ATP5MF, ATP5MG, ATP5PB, ATP5PO, ATP6V0D1, AUH, AURKB, B3GNT3, BAG6, BCAT2, BMI1, BPHL, BPNT1, BTF3, C3, C4A, CACYBP, CAP1, CARHSP1, CARS1, CASK, CASP3, CASP6, CASP8, CCDC43, CCT2, CD2BP2, CDK2, CDV3, CENPM, CERCAM, CHD1L, CHMP3, CHMP4A, CHMP5, CISD1, CKB, CLIC1, CLPTM1L, CMTM6, CNN3, CNTNAP1, COA1, COIL, COMMD2, COMMD5, COPB1, COPG2, COPS6, COPZ1, COQ8A, COX15, COX6C, CRK, CRYAB, CRYZL1, CSDE1, CTH, CTSH, CUX1, DAO, DCAF7, DCAKD, DCPS, DEF6, DEGS1, DENR, DERL2, DHCR24, DHCR7, DHRS1, DHRS4, DHRS9, DHX58, DIDO1, DIPK1A, DPP9, DPPA2, DPY19L3, DROSHA, DSE, DTYMK, DZIP1L, EHD1, EHD3, EIF2B2, EIF2B5, EIF4A3, EIF4E, EIF4G3, EIF4H, ELMO2, ELOB, EMC9, EML4, ENDOD1, ENO1, ENOPH1, EPHB4, EPS8, EPS8L2, ERG28, ESYT2, EXOC4, EZR, F2, FAAH, FABP3, FASN, FBXO3, FITM2, FKBP4, FKBP5, FLII, FMO3, FRMD6, FUBP1, GALNT16, GART, GCDH, GFPT1, GGCT, GGTA1, GIPC1, GIT1, GLRX3, GLT8D1, GLUL, GMPS, GNB4, GOSR1, GPAT4, GSPT1, GSTO1, GYG1, H2AX, HADHB, HBE1, HEXB, HGSNAT, HMGB1, HMGB2, HMGB3, HMGN1, HMOX2, HOGA1, HPRT1, HS2ST1, HSD17B11, HSD17B7, HSD17B8, HSP90AB1, HSPA14, HSPG2, HUWE1, IARS2, ICAM1, IFI44L, IFT122, IFT56, IFT88, INTS11, IPO4, IPO5, ITGA10, ITM2B, ITPA, IVD, JMJD6, KDM2B, KIF5C, KPNA4, KRT78, KRT79, KRTCAP2, LAD1, LANCL1, LARP1, LASP1, LCP1, LDHB, LENG8, LGALS3BP, LGALS9, LIPA, LNPK, LOXL2, LRBA, LRP2, LRRC47, LSS, MAP2, MAP4, MAP4K5, MAP7D1, MAPK14, MAPK3, MAPK9, MAPRE3, MARS2, MCAT, MCMBP, MDC1, MEN1, MGST1, MGST3, MMAA, MOB1B, MPRIP, MRPL16, MRPL28, MRPL9, MRPS31, MRS2, MSMO1, MSN, MT-ND4, MTAP, MTERF3, MTIF2, MTMR14, MTMR9, MX1, MX2, MYADM, NAA10, NAA50, NADK2, NAMPT, NCAPG, NCEH1, NDUFB6, NEU1, NEXN, NFYC, NIPA1, NME1, NME2, NME6, NME7, NOL11, NOL9, NOLC1, NPM3, NRBP1, NT5C2, NT5C3A, NUCKS1, NUDC, NUDT19, NUP85, OAS1, OAS2, OGFOD1, OGFOD3, OXSR1, PACS1, PACSIN3, PAICS, PAIP1, PAK2, PALLD, PARP9, PCMTD1, PDCD10, PDCD4, PEPD, PEX13, PFKP, PFN2, PGK1, PIGR, PIGS, PISD, PKM, PLBD2, PLCB1, PLCB3, PLG, PLSCR1, PML, PNPLA8, POMGNT2, PPA1, PPIG, PPIH, PPP1R8, PPP2R1A, PPP2R2A, PRDX6, PREP, PRKCSH, PRODH, PRPS2, PRPSAP2, PRRC2C, PSMA5, PSMA7, PSMB7, PSMC4, PSMC6, PSME3, PTCD1, PTCD3, PTGES3, PTK7, PTPRE, QPCTL, QRICH1, QTRT1, RAB10, RABAC1, RABGAP1, RABGGTA, RABL6, RANBP10, RANGAP1, RBM15B, REEP3, RIPK1, RNH1, RPL7L1, RPS19, RRAD, RTCA, RTN3, RTN4IP1, RTP4, RUFY1, SARM1, SCYL2, SDHB, SDHD, SDR42E1, SEL1L, SEPHS1, SEPTIN5, SEPTIN6, SEPTIN9, SFT2D3, SFXN2, SH3BP4, SHC1, SLC25A10, SLC25A17, SLC25A22, SLC2A2, SLC30A7, SLC39A7, SLC4A2, SMAD3, SMARCA2, SMC5, SMS, SNW1, SNX11, SNX24, SNX3, SNX6, SPCS3, SSR3, STX17, SUGP2, SUGT1, TACSTD2, TAP1, TAX1BP1, TBCE, TCEA1, TEX264, THBS3, THUMPD1, TIMM21, TK2, TKT, TLK2, TLN1, TLR3, TMBIM6, TMCO1, TMEM176B, TMEM192, TMEM205, TMEM231, TMEM245, TMEM68, TMEM97, TMOD3, TMX2, TNC, TRABD, TRIM24, TRIM25, TRMT5, TSLIG3B, TTLL12, TUBB, TUBB4A, TUBB4B, TXNDC17, TXNRD1, TXNRD2, TYW5, UAP1, UBE2I, UBE2K, UBE2M, UCHL5, UGDH, USP14, USP9X, VKORC1, VPS29, VPS33B, VPS35L, VSIG4, WASHC1, WDR45, XXYLT1, YBX3, YIPF1, YKT6, YTHDF2, YWHAB, YWHAG, YWHAH, YWHAQ, YWHAZ, ZNF512, ZNF512B, ZNF768, ZNF800
